Paper: PMC9753841
Gene lists read by software from the paper's tables and supplementary files (Rummagene). Names were converted to human gene symbols, whatever the organism studied; row order is not kept.

Column: EVA-15-2100-s002.xlsx-Table_S5-Unnamed_5
Caption: than 500 m, including RJF, Banna game (BG) chickens, and Chahua (CH) chickens (Table **S1**)  Table S1  Click here for additional data file
Genes (286): A2ML1, AAR2, AASDHPPT, AASS, ABLIM2, ABTB2, ACSF2, ADAMTS17, ADCY2, AFF4, AGPAT3, AGPAT4, AK5, AKAP6, ALB, ALK, AMFR, AMY2A, ANAPC10, ANK1, ANK2, ANKS6, ANO2, ANO3, ANO5, APOB, ARHGAP42, ARHGEF5, ARID1A, ARID1B, ARID2, ASB7, ASCC3, ASIP, ATP10A, ATP13A5, ATP2B1, ATP6V1G3, ATXN1, ATXN2, BABAM2, BCAR3, BDNF, BTG1, CACNA1H, CADPS2, CASD1, CASK, CASP3, CAVIN1, CBFB, CCDC15, CCDC82, CCND3, CD9, CDH2, CDK14, CDKL5, CDYL, CEP128, CHD9, CHMP7, CHP1, CLDN17, CNTN5, COLEC12, CPE, CPEB4, CPZ, CRPPA, CSMD1, CSMD3, DCLK2, DIXDC1, DLGAP2, DLGAP4, DOCK10, DOCK3, DOCK4, DPF3, DPH6, DPP4, DPY19L1, DTNA, DYNC1I1, DYNC2H1, EGR1, ELP4, EPAS1, EPN2, EVA1A, EVC2, EXOC6, EYS, FAM184A, FAP, FASLG, FIBIN, FNDC5, FOXJ2, FOXM1, FTCD, G2E3, GABBR2, GARRE1, GAS2, GCFC2, GNAO1, GPC6, GPI, GRIA4, GRM5, GTF2A1, GUCY1A1, HBS1L, HEPH, HERC4, HMX1, HRG, HSDL1, HSF4, HSPA4, HTT, IFT88, INO80, IRX5, KCNA5, KCNH5, KCNH8, KCNIP4, KDM7A, KITLG, KLHL1, KNG1, KRT23, LARGE1, LDB2, LGR4, LIN7C, LMX1B, LRBA, LRP1B, LRRC1, LRRC4C, LYST, LZTS1, MACF1, MAF, MALRD1, MAMLD1, MAP3K5, MAP9, MARCHF4, MBTPS1, MCF2L2, MET, MFF, MIPOL1, MMEL1, MMRN1, MOG, MRPL19, MYH10, MYOCD, NALF1, NCOR1, NDUFAF5, NEDD4, NELL1, NHS, NOBOX, NOX3, NR3C2, NRXN1, NRXN3, NSD3, NTNG1, NUBPL, OTOA, PAH, PARD3B, PARP11, PARPBP, PCDH9, PDE10A, PDE7B, PEX1, PEX7, PGR, PHACTR1, PHF14, PIWIL1, PLEKHG4, PLPPR5, PLSCR5, PLXDC2, POPDC1, PPFIA2, PPP1R9A, PPP2R2B, PPP4R4, PRICKLE2, PRL, PRMT8, PTCHD3, PTHLH, PTPRS, PTPRZ1, PXDN, QRSL1, QSOX2, RAB38, RABL6, RASSF8, RBFOX1, RBM33, RC3H1, RECK, RNF144A, RNF19A, ROBO1, RUNX2, SCFD1, SEMA3E, SH2D1A, SH3PXD2A, SHANK2, SLC25A21, SLC45A1, SLC68A1, SLC6A5, SMOC2, SMYD3, SNTG2, SNX25, SORCS2, SORCS3, SPDL1, SPSB1, SRPX, STOX2, STX2, SUSD4, TAFA2, TBC1D1, TBC1D5, TBL1X, TBR1, TCERG1, TEAD4, TENM1, TES, TET2, TGIF2, THSD7B, TM4SF4, TMC7, TMED10, TMEM11, TMEM131L, TMPRSS11F, TRABD2B, TRPC6, TSHR, TSNARE1, TSPAN9, TTC28, TTC6, TULP3, TXNRD1, UBAC2, UNC13C, USP33, USP7, VPS13B, VPS13C, VWF, WDR72, WNK4, XRCC5, YTHDC1, ZDHHC8, ZFHX3, ZGRF1, ZMIZ1, ZNF385D

Column: EVA-15-2100-s002.xlsx-Table_S7-Unnamed_5
Caption: than 500 m, including RJF, Banna game (BG) chickens, and Chahua (CH) chickens (Table **S1**)  Table S1  Click here for additional data file
Genes (303): ABTB3, ACBD5, ACCSL, ACSF2, ADAMTS20, ADARB2, ADCK1, ADIPOR2, AGAP3, AGBL4, AGPAT4, AKAP6, ALS2, AMY2A, ANK2, ANKRD12, ANKRD28, ANO1, ANO3, ANO5, AOX1, ARHGAP26, ARHGAP42, ARHGAP6, ARHGEF10L, ARID1B, ASIP, ATF3, ATG5, ATP10A, ATP13A4, ATP13A5, ATP8A2, BABAM2, BACH2, BCL7A, BCLAF1, BMPR2, BTD, CACNA1C, CACNA1G, CACNA2D3, CACNB2, CADM2, CADPS2, CAMK1D, CCDC93, CD9, CDH2, CDK14, CDKL5, CEP350, CFAP251, CGNL1, CHCHD6, CHD9, CHN2, CHST15, CLMN, CNTN5, COG6, COL22A1, CPEB2, CRISP2, CWC22, CWF19L1, CYBB, CYYR1, DCBLD1, DDX11, DDX52, DENND1A, DGKB, DGKI, DLGAP2, DLK1, DOCK3, DPH6, DPY19L1, DTNA, DUSP16, DUSP6, DYNC1I1, DYNC2H1, DYNLT3, EAF1, EDA2R, ELMO1, ELP4, ENPP2, EPM2A, ERC2, ERG, EVC2, F11, FAM193A, FAP, FASLG, FBXL7, FMNL1, FRY, G2E3, GABRR3, GADL1, GAS2, GCOM1, GIPC2, GK5, GOPC, GPC5, GRAMD1B, GRID2, GRM5, GSK3B, GSTCD, HEMK1, HNF1B, HS6ST3, HTR1F, HTT, IFT57, IGHMBP2, IGLL1, IGSF21, IL1RAPL1, IMPA1, INPP5D, IRS2, ITPR1, JAM2, KCNQ5, KDM6A, KIAA1549L, KITLG, KIZ, KLHL1, KRT8, LDB2, LGR4, LHX2, LIN7C, LITAF, LRBA, LRRC1, LRRC75A, LSAMP, MACROH2A2, MAF, MAMLD1, MAP2K5, METTL15, MFF, MGMT, MICU3, MIPOL1, MLN, MMP1, MMP27, MNT, MSI2, MSMB, MTNR1A, MYH10, MYLK3, MYO1E, MYT1L, NALF1, NCOR2, NDNF, NDST2, NEURL1, NKAIN2, NLGN1, NPHP3, NPNT, NRXN1, NSD2, NSMCE2, NT5C2, NTM, NTNG1, NXPH2, P4HA2, PALD1, PALLD, PARD3, PARD3B, PARK7, PARVA, PCDH9, PDCD11, PDE10A, PDE1C, PDP1, PEX1, PEX5L, PGAP6, PGR, PHF14, PIK3CB, PIK3IP1, PLEKHA5, PLEKHG7, PNPLA7, PODN, POPDC1, POU1F1, PPM1H, PRICKLE2, PRKG1, PTCHD3, PTPRT, PTPRZ1, PXDN, RAB38, RAG2, RALGPS1, RAP1GAP2, RAPGEF5, RB1CC1, RBFOX1, RBM33, RDH10, RERE, REV3L, RIMS1, RNF144A, RORA, RYR2, SCD, SCFD1, SDK1, SETD5, SH3PXD2A, SH3RF1, SHANK2, SIPA1L1, SLC16A7, SLC22A15, SLC25A21, SLC45A1, SLC4A11, SLC68A1, SMG1, SNTG2, SNX9, SORCS3, SPAG1, SPAG17, SPARCL1, SPATA13, SPATS2L, SPRED1, SSR1, SUCO, SULF1, SYCP2, TAFA2, TBC1D9B, TENM2, TET1, TET2, TGFBR1, THSD4, THY1, TINAG, TLL2, TMEM11, TMEM132C, TMPRSS11F, TNFAIP3, TOX3, TRAK2, TSHR, TSNARE1, TSNAX, TSPAN7, TYR, U2AF1, UBAC2, UBE2G1, UNC5C, UTRN, WDFY1, WDPCP, WDR72, WNT5B, WNT8B, XK, XYLT2, YES1, ZBTB20, ZBTB38, ZCCHC24, ZDHHC17, ZDHHC8, ZFHX3, ZMIZ1, ZMYND8, ZNF469, ZNF618, ZNF804A, ZPLD1

Column: EVA-15-2100-s002.xlsx-Table_S8-Table_S8_Overlap_genes_of_top_1_outlier_genomic_regions_from_Fst_and_XP-nSL_between_TBC_populations_and_500_m
Caption: than 500 m, including RJF, Banna game (BG) chickens, and Chahua (CH) chickens (Table **S1**)  Table S1  Click here for additional data file
Genes (108): AASS, ACCSL, ACSF2, ADGRD1, AGPAT4, AKAP6, AMY2A, ANAPC10, ANK2, ANO3, ANO5, ARFGAP2, ARHGAP42, ARID1B, ASIP, ATP10A, ATP13A5, ATP5MK, BABAM2, CADPS2, CD9, CDH2, CDK14, CDKL5, CHD9, CNTN5, DCUN1D5, DHRS7B, DLGAP2, DOCK3, DPH6, DPY19L1, DTNA, DYNC1I1, DYNC2H1, ELP4, EVC2, FAP, FASLG, G2E3, GAS2, GRM5, HBA1, HBM, HBS1L, HBZ, HHIP, HTT, KITLG, KLHL1, LDB2, LGR4, LIN7C, LRBA, LRRC1, MAF, MAMLD1, MFF, MIPOL1, MYCBPAP, MYH10, NALF1, NATD1, NRXN1, NTNG1, PARD3B, PCDH9, PDE10A, PEX1, PGR, PHF14, POPDC1, PRICKLE2, PTCHD3, PTPRZ1, PXDN, RAB38, RBFOX1, RBM33, RHOBTB2, RNF144A, RNF19A, SCFD1, SH3PXD2A, SHANK2, SLC25A21, SLC45A1, SLC68A1, SNTG2, SORCS3, STX2, SVIP, TAF5, TAFA2, TET2, TMEM11, TMPRSS11F, TNFRSF10B, TSHR, TSNARE1, UBAC2, USP33, USP51, WDR72, ZDHHC8, ZFHX3, ZMIZ1, ZZZ3

Column: EVA-15-2100-s002.xlsx-Table_S10-Unnamed_5
Caption: than 500 m, including RJF, Banna game (BG) chickens, and Chahua (CH) chickens (Table **S1**)  Table S1  Click here for additional data file
Genes (275): ABCA13, ABCC1, ABLIM2, ADAMTS17, ADAMTS7, ADAT1, ADK, AFF3, AGBL4, AKAP6, AKAP9, AKR1D1, ALK, AMY2A, ANKHD1, ANO4, APP, ARHGAP42, ARID1B, ARVCF, ASIC2, ASPH, ATP13A5, BABAM2, BAZ2B, BBS9, BOD1L1, BUB1, C11orf91, C2CD2L, CACNA2D1, CACNG2, CADM2, CALCB, CALCR, CASR, CCDC91, CCND2, CDH12, CDH2, CDH23, CDH9, CETP, CHD9, CHMP7, CHST4, CHST6, CHST8, CMSS1, CNTN5, COBLL1, COL15A1, CPEB3, CPZ, CRHR1, CSMD1, CTDP1, CTDSPL2, DCBLD2, DDC, DIP2B, DLC1, DLK1, DMD, DNER, DOCK5, DPF3, DPH6, DPP9, DPYSL2, DUSP29, DYNC2H1, EFR3A, EFR3B, ELP4, ETS1, EVL, EYS, FAR1, FLI1, FOXJ2, FOXP2, FRY, FURIN, GABBR2, GALNT9, GALNTL6, GDF10, GFER, GJA5, GOLM2, GPC1, GPC6, GRIA4, HBS1L, HEY1, HIBADH, HOXA9, HSPA12A, IFFO1, IL1RAPL1, INPP4B, IRS2, IRX4, ISX, JPH1, KAT6B, KCNC2, KCNK13, KCNMA1, KCNQ5, KDM4B, KIAA1549L, KIRREL3, KITLG, KLF6, KLHL29, LARGE1, LDAH, LIN28B, LRRC14B, LRRC4C, LRRIQ1, LSAMP, MACROH2A2, MAGI2, MAN1B1, MARCHF7, MCF2L2, ME1, MECOM, MEF2A, MFN1, MFSD2B, MINAR1, MME, MMP13, MMP16, MORF4L1, MSANTD1, MSANTD2, MTMR6, MTNR1B, MTPN, MYBPC3, MYT1L, NAA20, NAB2, NALF1, NBN, NCEH1, NCF4, NCK2, NCOR2, NDOR1, NDST2, NDUFA9, NEK7, NEO1, NLGN1, NPBWR1, NPHP1, NRK, NRXN3, NUBPL, OTOF, PAG1, PALLD, PCDH11X, PCDH7, PCDH9, PDE3A, PER2, PHF21A, PHLPP2, PID1, PIK3C2G, PIK3CA, PIK3IP1, PKD1, PKNOX2, PLA2G4B, PLCB1, PLIN3, POSTN, POU1F1, PPM1K, PPP1R9A, PRF1, PRICKLE1, PRSS2, PSME4, PTPRM, PXDN, RALYL, RAP2A, RAPGEF4, RAPH1, RASA3, RBFA, RBFOX1, RBM27, RCOR1, RECK, RERGL, RGS12, ROBO2, ROBO3, RPGRIP1L, SH2D4B, SIK2, SIVA1, SLC13A4, SLC1A4, SLC39A12, SLC4A4, SLC6A15, SLC6A9, SNX13, SORCS1, SPHKAP, SPTBN1, SPTSSA, SRPX, STAC, STAT3, STAU2, STMN2, SUPT3H, SYN3, SYNGR3, SYNPR, SYT1, SYT14, TAT, TBC1D5, TBL1XR1, TBR1, TCF25, TCHH, TGFBR1, THSD4, TIAM2, TMEM135, TNKS2, TOM1L2, TPPP, TRAF7, TRAPPC9, TRIM24, TRPC6, TRPS1, TSPAN4, TSPAN7, TTC29, U2SURP, UAP1L1, UBE2E2, UHRF1, USH2A, USP15, USP6NL, VSIG4, VSTM2A, WDFY3, YME1L1, ZCCHC24, ZFAT, ZFHX3, ZMIZ1, ZNF423, ZNF469, ZNF512, ZNF704, ZPLD1

Column: EVA-15-2100-s002.xlsx-Table_S11-Table_S11_Overlap_genes_of_top_outlier_genomic_regions_from_weighted_Fst_and_BayPass
Caption: than 500 m, including RJF, Banna game (BG) chickens, and Chahua (CH) chickens (Table **S1**)  Table S1  Click here for additional data file
Genes (658): A2ML1, AAR2, AASDHPPT, AASS, ABCC1, ABCC6, ABLIM2, ABTB2, ACCSL, ACSF2, ADAMTS17, ADAMTS7, ADAT1, ADCY2, ADGRD1, ADK, ADNP2, AFF3, AFF4, AGBL4, AGPAT3, AGPAT4, AIFM2, AK5, AKAP6, AKAP9, AKR1D1, ALB, ALK, AMFR, AMY2A, ANAPC10, ANGEL1, ANK1, ANK2, ANKHD1, ANKMY1, ANKS6, ANO2, ANO4, APOB, APP, ARFGAP2, ARHGAP17, ARHGAP42, ARHGEF5, ARID1A, ARID1B, ARID2, ARVCF, ASB7, ASCC3, ASIC2, ASIP, ASPH, ATP10A, ATP13A4, ATP13A5, ATP2B1, ATP5MK, ATP6V0A1, ATP6V1G3, ATXN1, ATXN2, BABAM2, BBS9, BCAR3, BDNF, BECN1, BOD1L1, BTG1, BUB1, C11orf91, C1QTNF7, C2CD2L, CACNA1H, CACNA2D1, CACNG2, CADM2, CADPS2, CALCB, CALCR, CARMIL2, CASD1, CASK, CASP3, CASR, CAVIN1, CBFB, CC2D2A, CCDC15, CCDC39, CCDC82, CCDC91, CCND2, CCND3, CD9, CDH12, CDH2, CDH23, CDH9, CDK14, CDKL5, CDYL, CEP128, CEP85, CERS3, CETP, CFAP119, CHD9, CHMP2B, CHMP7, CHP1, CHRND, CHRNG, CHST3, CHST4, CHST6, CHST8, CIAO3, CLDN17, CLDN8, CMSS1, CNKSR1, CNTD1, CNTN5, COA3, COBLL1, COL15A1, COLEC12, COQ7, CPE, CPEB3, CPEB4, CPZ, CRHR1, CRPPA, CSMD1, CSMD3, CTCF, CTDP1, CTDSPL2, CTNNA3, CXCR4, CYP2R1, DCBLD2, DCLK2, DCUN1D5, DDC, DES, DHRS7B, DIP2B, DIXDC1, DLAT, DLC1, DLGAP2, DLGAP4, DLK1, DMD, DNAJC7, DNER, DOCK10, DOCK3, DOCK4, DOCK5, DPF3, DPH6, DPP4, DPP9, DPY19L1, DTNA, DUSP29, DYNC1I1, DYNC2H1, E2F1, E2F4, ECT2, EDA2R, EFR3A, EFR3B, EIF4B, EIF4E2, ELMO3, ELP4, EPAS1, EPN2, ESAM, ETS1, EVA1A, EVC2, EVL, EXOC6, EYS, FAM184A, FAP, FAR1, FASLG, FBXL8, FES, FLI1, FNDC4, FNDC5, FOXJ2, FOXM1, FOXP2, FRY, FTCD, FURIN, G2E3, GABARAPL2, GABBR2, GALNT12, GALNT9, GALNTL6, GAPDH, GARRE1, GAS2, GCFC2, GCG, GDF10, GFER, GHDC, GJA5, GLRA2, GNAO1, GNRH1, GOLM2, GPC1, GPC6, GPI, GPR141, GRIA4, GRM5, GTF2A1, GUCY1A1, H1-10, H2AX, HAGH, HAGHL, HBA1, HBS1L, HBZ, HEPACAM, HERC4, HEY1, HHIP, HIBADH, HJURP, HMBS, HMX1, HOXA10, HOXA9, HPCA, HPS3, HRG, HSDL1, HSF4, HSPA12A, HSPA4, HTT, HYPK, IFFO1, IFIH1, IFT172, IFT88, IL1RAPL1, INO80, INO80B, INPP4B, IRS2, IRX4, IRX5, ISX, JPH1, KARS1, KAT6B, KCNA5, KCNC2, KCNH5, KCNH8, KCNIP4, KCNK13, KCNMA1, KCNQ5, KDM4B, KDM7A, KIAA1549L, KIRREL3, KITLG, KLF6, KLHL1, KLHL29, KNG1, KRT18, KRT23, LARGE1, LCMT1, LDAH, LDB2, LECT2, LGR4, LIN28B, LIN7C, LMX1B, LRBA, LRP1B, LRRC1, LRRC14B, LRRC4C, LRRC74A, LRRTM3, LSAMP, LYST, LZTS1, MACF1, MACROH2A2, MAF, MAGI2, MALRD1, MAMLD1, MAN1B1, MAN2A2, MAP3K5, MAP9, MARCHF4, MARVELD3, MBTPS1, MCF2L2, ME1, MECOM, MEF2A, MET, MFAP1, MFF, MFN1, MFSD2B, MGME1, MINAR1, MIPOL1, MME, MMEL1, MMP13, MMP16, MMRN1, MOG, MOGS, MORF4L1, MRPL19, MSANTD1, MSANTD2, MSLN, MTMR6, MTNR1B, MTPN, MYBPC3, MYCBPAP, MYDGF, MYH10, MYOCD, MYT1L, NAA20, NAB2, NALF1, NATD1, NBN, NCEH1, NCF4, NCK2, NCOR1, NCOR2, NDOR1, NDST2, NDUFA9, NDUFAF5, NECAB3, NEDD4, NEK7, NELL1, NEO1, NFAT5, NHS, NKIRAS2, NLGN1, NOBOX, NOX3, NPBWR1, NPHP1, NR3C2, NRGN, NRK, NRXN1, NRXN3, NSD3, NTNG1, NUBPL, NUDT21, NUMBL, OTOA, OTOF, OVOL2, PADI1, PAG1, PAH, PALLD, PANX3, PARD3B, PARP11, PARPBP, PAX6, PCDH11X, PCDH7, PCDH9, PCNP, PDE10A, PDE3A, PDE3B, PDE7B, PER2, PEX1, PEX7, PGR, PHACTR1, PHF14, PHF21A, PHLPP2, PID1, PIK3C2G, PIK3CA, PIK3IP1, PIWIL1, PKD1, PKNOX2, PLA2G15, PLA2G4B, PLA2G4F, PLCB1, PLEKHG4, PLIN3, PLPPR5, PLSCR5, PLXDC2, POPDC1, POSTN, POU1F1, PPFIA2, PPM1K, PPP1R9A, PPP2R2B, PPP4R4, PRC1, PRF1, PRICKLE1, PRICKLE2, PRKACB, PRL, PRMT8, PRSS2, PRSS56, PSMD7, PSME4, PTCHD3, PTHLH, PTPRM, PTPRS, PTPRZ1, PXDN, QRSL1, QSOX2, R3HCC1, RAB38, RAB7A, RABL6, RALYL, RAP2A, RAPGEF4, RAPH1, RASA3, RASSF8, RBFA, RBFOX1, RBM24, RBM27, RBM33, RC3H1, RCCD1, RCOR1, RECK, RERGL, RGS12, RHNO1, RHOBTB2, RIMBP2, RNF144A, RNF19A, ROBO1, ROBO2, ROBO3, ROBO4, RPGRIP1L, RTKN, RUNX2, SCFD1, SEMA3E, SENP7, SERINC4, SH2D1A, SH2D4B, SH3BGRL3, SH3PXD2A, SHANK2, SIK2, SIVA1, SLC13A4, SLC1A4, SLC25A21, SLC38A8, SLC39A12, SLC45A1, SLC4A4, SLC68A1, SLC6A15, SLC6A5, SLC6A9, SMOC2, SMYD3, SNTG2, SNX13, SNX25, SNX5, SORCS1, SORCS2, SORCS3, SPA17, SPDL1, SPEG, SPHKAP, SPSB1, SPTBN1, SPTSSA, SRPX, SS18L2, STAC, STAT3, STAT5B, STAU2, STMN2, STOX2, STX2, SUPT3H, SUSD4, SYN3, SYNGR3, SYNPR, SYT1, SYT14, TAF5, TAF8, TAFA2, TAT, TBC1D1, TBC1D5, TBL1X, TBL1XR1, TBR1, TCERG1, TCF25, TCHH, TEAD4, TENM1, TERF2IP, TES, TET2, TGFBR1, TGIF2, THSD4, THSD7B, TIAM2, TIPE1, TM4SF18, TM4SF4, TMC5, TMC7, TMED10, TMEM11, TMEM135, TMEM203, TMEM218, TMEM231, TMPRSS11F, TNFRSF10B, TNKS2, TOM1L2, TPPP, TRABD2B, TRAF7, TRAPPC9, TRAT1, TRIM24, TRMT10C, TRPC6, TRPS1, TSHR, TSNARE1, TSPAN4, TSPAN7, TSPAN9, TTC14, TTC28, TTC29, TTC6, TTLL7, TULP3, TXNL4B, TXNRD1, U2SURP, UAP1L1, UBAC2, UBE2E2, UBE2S, UBXN11, UHRF1, UNC13C, USH2A, USP15, USP33, USP51, USP6NL, USP7, VPS11, VPS13B, VPS13C, VPS33B, VWF, WBP1, WDFY3, WDR72, WNK4, WWP2, XRCC5, YME1L1, YTHDC1, ZC2HC1C, ZCCHC24, ZDHHC8, ZFAT, ZFHX3, ZGRF1, ZMIZ1, ZNF385C, ZNF385D, ZNF423, ZNF469, ZNF503, ZNF512, ZNF704, ZPLD1, ZSWIM8, ZZZ3
